Paper: PMC5895734
Source: Rummagene, which extracts columns of genes from supplementary tables. Genes are given as human symbols even where the study used another organism, and not in the table's order.

Column: fmicb-09-00636.nxml--Target
Caption: play an important role in carcinogenesis. It was reported that several EBV-encoded miRNAs, including miR-BART**2**  EBV miR-BARTs in EBV infected cells or tissuesIPO7DICE1BIDPUMADICERLOC553103BRUCENLPR3TOMM22CASP3CDH1FOXP1CAPRIN2WIF1NLKAPCBZLF1, BRLF1*BADBALF5*MICB
Genes (15): NLK, IPO7, CDH1, CASP3, BIRC6, BBC3, CAPRIN2, INTS6, WIF1, APC, BID, FOXP1, TOMM22, MICB, BAD
